Paper: PMC12303939
Source: Rummagene, which extracts columns of genes from supplementary tables. Genes are given as human symbols even where the study used another organism, and not in the table's order.

Column: fimmu-16-1630279.nxml-Table_4-Target
Genes (8): CPT1A, FASN, GLS, HK2, LDHA, PFKFB3, SCD, SLC1A5
